Paper: PMC8765082
Gene lists read by software from the paper's tables and supplementary files (Rummagene). Names were converted to human gene symbols, whatever the organism studied; row order is not kept.

Column: v1.xml-Table_3-Unnamed_0
Genes (7): PSMD1, C6orf47, MSH5, CLIC1, PRB3, GPANK1, BAG6
